Source: Rummagene, which extracts columns of genes from supplementary tables. Genes are given as human symbols even where the study used another organism, and not in the table's order.

Genes (17): ASXL1, CALR, CBL, DNMT3A, EZH2, IDH1, IDH2, JAK2, KRAS, MPL, NRAS, RUNX1, SF3B1, SRSF2, TET2, TP53, U2AF1
Column: cancers-16-01679.nxml-Table_2-Gene

Paper: PMC11083661
